Paper: PMC6043541
Gene lists read by software from the paper's tables and supplementary files (Rummagene). Names were converted to human gene symbols, whatever the organism studied; row order is not kept.

Column: 41392_2018_Article_17.nxml--SETD7_targets
Caption: an ample array of substrates, of which histones and transcriptional co-regulators are over-represented (Table **1**)  SETD7 histone and non-histone substratesAKAP6ARβ-CateninCENPC1Cullin 1DNMT1ERαE2F1FoxO3FXRHIF-1αHistone 1.4Histone 2AHistone 2BHistone 3HIV-TatIRF1LIN28AMeCP2MINTNFκB-p65p53PARP1PCAFPdx1PGC-1αPPARBP or Med1pRbSIRT1Smad7Sox2SRFSTAT3SUV39H1TAF10TAF7TTK or MPS1YAPYY1ZDHHC8
Genes (21): ZDHHC8, DNMT1, AKAP6, CENPC, SIRT1, NR1H4, STAT3, YY1, LIN28A, IRF1, KAT2B, RB1, PARP1, YAP1, TAF7, SPEN, E2F1, SRF, TAF10, AR, SUV39H1
